Paper: PMC11417547
Gene lists read by software from the paper's tables and supplementary files (Rummagene). Names were converted to human gene symbols, whatever the organism studied; row order is not kept.

Column: main.nxml-Table_1-Gene_symbol
Genes (25): ACO2, AGAP3, ATP1A2, ATP2B2, BCCIP, BLZF1, EPM2A, EPOP, FJX1, KIF3B, KLK12, KMT5A, MAGI1, MAPK4, MTSS2, NKAIN3, PPP1R11, SEPTIN7, SLC25A2, SYN3, TPTE2, TTC9, VAMP2, ZC3H4, ZNF3
